Gene lists read by software from the paper's tables and supplementary files (Rummagene). Names were converted to human gene symbols, whatever the organism studied; row order is not kept.

Genes (7): COXFA4 HK2 HMGB3 IGF2BP2 LDHA PDK4 PKM
Column: main.nxml--Expression_in_Cancer
Caption: of the various downstream signaling components are taken into account, this number increases dramatically248 (**Table 2**)  Selected lncRNAs Involved in the Regulation of Glycolysis in Various CancersHIF-1αSTAT3/FOXM1/GLUT1 pathwayin vitro, in vivo, humanin vitro, humanMYO6PKM2in vitroSOX13HK2SLC2A1PTENCDK6CXCL14mTOR signaling pathwayHK2, PDK1, LDHAFOXO1PKM2, HK2, PDK1GLUT1hexokinase 2 pathway

Genes (9): CDK6 CXCL14 FOXO1 HK2 MYO6 PKM PTEN SLC2A1 SOX13
Column: main.nxml--Target

Paper: PMC7666327
